Paper: PMC12646690
Gene lists read by software from the paper's tables and supplementary files (Rummagene). Names were converted to human gene symbols, whatever the organism studied; row order is not kept.

Column: v1.xml-Table_1-Gene_Symbol
Genes (9): AOC3, CACNA2D4, CBL, FUT4, GPRIN3, ITIH3, KCNMB1, MDM2, OSBPL3
